Gene lists read by software from the paper's tables and supplementary files (Rummagene). Names were converted to human gene symbols, whatever the organism studied; row order is not kept.

Genes (7): KY, FGF23, MMP11, CDKN1B, SORBS3, ADAMTS17, NOXO1
Column: fendo-14-1208182.pdf-6-3_5-T2_regulated_genes

Genes (63): PBK, CDK1, BUB1B, INCENP, KIFC1, CDCA3, TMEM238, SENP8, AIFM2, SMC2, MAD2L1, RTEL1, GEN1, RPP25, DEPDC1B, SPAG5, KIF11, UBE2C, NME4, RAD51AP1, CHEK2, NCAPD2, SIX4, RTTN, CALM1, CCNF, NUSAP1, MCM4, TPX2, ANKLE1, SGO2, UHRF1, KNL1, NCAPD3, SHROOM3, HGF, TOP2A, PCLAF, CENPF, KIF4A, ESCO2, CDKN1A, SUV39H1, PEBP1, CCNB1, SINHCAF, NEURL3, PLSCR1, TMEM52, PLK1, AURKA, FOXM1, DSEL, CDCA2, FAM3B, FDFT1, KRT15, AAAS, NCAPH, BRCA1, KRT12, AACS, MCM7
Column: DataSheet_3.xlsx-Both_down-T2_and_T3_down-regulated_genes; DataSheet_3.xlsx-Both_down-Unnamed_4; DataSheet_3.xlsx-Both_down-Unnamed_5
Caption: Click here for additional data file

Genes (66): UBC, PRKCZ, FIGN, ST8SIA2, TSHZ2, A2M, CBLIF, NOXO1, TRPV3, SLC6A14, KCTD1, TMT1A, KCTD11, KLF7, DNAJB5, FUT1, RNF125, ACY3, SPPL3, KLHL34, UCKL1, SCARA5, SLPI, MMP11, NMNAT1, ITGA5, PROM2, MOSPD1, HR, PXDN, ANKDD1A, ABCG1, ATP8B2, CEBPD, MIDN, PER1, FABP2, SLC16A12, TUBB6, LPIN1, KRT12, NGFR, SORBS3, DHCR7, SLC16A2, APCDD1L, MEGF6, RND1, KRT6A, KRT13, SLC35F6, CDKN1B, THBS1, KCNE2, PRLR, CRY1, AMPD3, SLC25A47, PDGFA, STX3, RBP7, INMT, CLOCK, ADPGK, ADAMTS17, TGM1
Column: DataSheet_3.xlsx-T3up-gene; DataSheet_3.xlsx-T3up-GeneCards; DataSheet_3.xlsx-T3up-NCBI
Caption: Click here for additional data file

Genes (33): KLHL24, BCL6, LGR4, ENDOU, LPO, ALDH3B1, FHDC1, GYPC, ARG1, AADAC, NFIC, TSPO, CYP1A1, WFDC8, SUSD3, SLC25A18, GFI1B, YBX1, LMX1B, BHLHE41, SCARA3, DMTN, PLXDC1, TGM6, KLF13, TUBB3, GUCY2F, CEMIP2, MAPT, B4GALT3, TNFRSF6B, TFR2, EMP1
Column: DataSheet_3.xlsx-Both_up-T2_and_T3_up-regulated_genes; DataSheet_3.xlsx-Both_up-Unnamed_4; DataSheet_3.xlsx-Both_up-Unnamed_5
Caption: Click here for additional data file

Paper: PMC10364608
